Paper: PMC12293082
Gene lists read by software from the paper's tables and supplementary files (Rummagene). Names were converted to human gene symbols, whatever the organism studied; row order is not kept.

Column: biomolecules-15-00951.nxml-Table_1-Antibody
Genes (5): CD36, CD93, HSPA1A, STAT3, TLR2
